Paper: PMC8604013
Source: Rummagene, which extracts columns of genes from supplementary tables. Genes are given as human symbols even where the study used another organism, and not in the table's order.

Column: ct9-12-e00431-s006.xlsx-SDC6-Unnamed_7; ct9-12-e00431-s005.xlsx-SDC5-Unnamed_6; ct9-12-e00431-s002.xlsx-SDC2-Unnamed_4
Caption: SUPPLEMENTARY MATERIAL
Genes (55): NRAS, RET, IDH2, CACNA1I, CDH1, NOTCH1, FBXW7, ABL1, GNAQ, KRAS, ERBB4, ATM, GNA11, PDGFRA, APC, KIT, CTNNB1, HRAS, EGFR, FGFR2, NPM1, BRAF, JAK2, KMT2C, CDKN2A, ALK, TTN, AKT1, ERBB2, SMO, MLH1, FGFR3, SMARCB1, FLT3, MET, EZH2, RNF43, STN1, HNF1A, IDH1, VHL, TP53, PTPN11, PTEN, SMAD4, STK11, MPL, CSF1R, SRC, GNAS, RB1, JAK3, KDR, PIK3CA, FGFR1

Column: ct9-12-e00431-s001.xlsx-SDC1-Table_Supplemental_Digital_Content_1_Genes_included_in_the_customized_amplicon_sequencing_panel
Caption: SUPPLEMENTARY MATERIAL
Genes (11): CTNNB1, APC, BRAF, CSF1R, AKT1, ATM, ABL1, CDH1, ALK, CACNA1I, CDKN2A

Column: ct9-12-e00431-s001.xlsx-SDC1-Unnamed_1
Caption: SUPPLEMENTARY MATERIAL
Genes (11): EZH2, ERBB4, GNAQ, FLT3, FGFR3, FGFR2, ERBB2, FGFR1, FBXW7, GNA11, EGFR

Column: ct9-12-e00431-s001.xlsx-SDC1-Unnamed_2
Caption: SUPPLEMENTARY MATERIAL
Genes (11): IDH2, GNAS, KMT2C, HRAS, KDR, HNF1A, IDH1, KRAS, KIT, JAK3, JAK2

Column: ct9-12-e00431-s001.xlsx-SDC1-Unnamed_3
Caption: SUPPLEMENTARY MATERIAL
Genes (11): NRAS, NPM1, PTEN, MPL, PTPN11, MLH1, NOTCH1, RB1, PIK3CA, MET, PDGFRA

Column: ct9-12-e00431-s001.xlsx-SDC1-Unnamed_4
Caption: SUPPLEMENTARY MATERIAL
Genes (11): RET, TTN, STK11, SRC, SMO, STN1, SMAD4, TP53, VHL, RNF43, SMARCB1
